Paper: PMC4873809
Source: Rummagene, which extracts columns of genes from supplementary tables. Genes are given as human symbols even where the study used another organism, and not in the table's order.

Column: srep26449.nxml--Gene
Caption: been designed and published by others4142. Information about the primers used, is presented in **Table 1**  Primers used for the quantitative real time PCR in vitro study18SHSP70HSF1HSP90GRP78GRP94ATF4CHOP
Genes (6): ATF4, DDIT3, HSF1, HSP90B1, HSPA1A, HSPA5
